Paper: PMC5342148
Gene lists read by software from the paper's tables and supplementary files (Rummagene). Names were converted to human gene symbols, whatever the organism studied; row order is not kept.

Column: oncotarget-07-72099.nxml--Antibody
Caption: automated staining system (Ventana Medical Systems, Inc., Tucson, AZ, USA) with primary antibodies (Table **5**)  Antibodies used for immunohistochemical stainingMLH1MSH2MSH6PMS2p53EGFRHER2c-MET
Genes (6): MSH6, MLH1, PMS2, EGFR, ERBB2, MSH2
